Paper: PMC12039093
Source: Rummagene, which extracts columns of genes from supplementary tables. Genes are given as human symbols even where the study used another organism, and not in the table's order.

Column: 12864_2025_Article_11579.nxml-Table_1-Region; 12864_2025_11579_MOESM2_ESM.xlsx-Table_S9-Table_S9_Distribution_of_sequence_variation_on_different_regions_of_mitogenome; 12864_2025_11579_MOESM2_ESM.xlsx-Table_S13-Table_S13_Neutrality_test_and_mismatch_distribution_for_each_protein_coding_gene_PCG_to_infer_population_history; 12864_2025_11579_MOESM2_ESM.xlsx-Table_S14-Table_S14_Natural_selection_of_each_13_PCG_detected
Genes (13): MT-ATP6, MT-ATP8, MT-CO1, MT-CO2, MT-CO3, MT-CYB, MT-ND1, MT-ND2, MT-ND3, MT-ND4, MT-ND4L, MT-ND5, MT-ND6
